Gene lists read by software from the paper's tables and supplementary files (Rummagene). Names were converted to human gene symbols, whatever the organism studied; row order is not kept.

Genes (7): HIF1A, HMOX1, IL6, JUN, RELA, SQSTM1, STAT3
Column: jir-16-4425.nxml--Function
Caption: genes, namely, Stat3, Jun, Il6, Rela, Hmox1, Hif1a and Sqstm1 (Figure 5A and B) (**Table 1**)  Current Research Progress on 7 Hub GenesFerroptosis suppressorHIF1AHMOX1STAT3JUNRELASQSTM1Ferroptosis driverIL6

Paper: PMC10563811
